Paper: PMC7411400
Source: Rummagene, which extracts columns of genes from supplementary tables. Genes are given as human symbols even where the study used another organism, and not in the table's order.

Column: Supplementary_Data2.xlsx-original-Gene_refGene
Caption: Supporting Data
Genes (108): ACYP1, ADAMTS2, ADAP1, ADIPOR1, ALKBH1, ARHGAP33, ATP9B, AUTS2, AZU1, BOLA3, C14orf39, C18orf54, C2CD4C, CALCR, CALR3, CCDC68, CEBPZ, CENPQ, CFAP300, CKAP5, CPEB3, CRTAC1, CYFIP1, CYP20A1, CYP2W1, DCC, DCDC2C, DNTT, DTX2, DTX4, EIF2B2, ERCC2, FAM221A, FBXO39, FEZ1, FGD5, FGF18, FGF23, GHRHR, GLYATL3, GRM4, HSD17B4, KLC3, L3MBTL2, LRRC9, LSS, MADCAM1, MAGI2, ME1, MLH3, MMD2, MROH2B, MTG2, MX2, NALCN, NDUFA12, NEIL3, NEK9, NPAS1, NRP2, NSG1, OCEL1, OR52B4, ORC3, PCGF5, PCNT, PLD2, PLPPR3, PNMA8A, POLI, PON1, PROSER3, PRP4K, PTBP1, PTPRG, PTPRR, RADIL, RARS2, RBAK, RUVBL2, RXFP2, SEMA4B, SEMA5A, SEPTIN10, SGSM2, SIX4, SLC16A8, SNX19, SPATS1, ST3GAL4, STARD6, STIM2, SYNJ1, TFF1, TLL2, TMED10, TMPRSS3, TMTC4, TULP4, UBE3A, UBE3C, USP36, USP43, XAF1, YLPM1, ZC2HC1C, ZCCHC2, ZRANB1

Column: Supplementary_Data2.xlsx-original-Gene_knownGene
Caption: Supporting Data
Genes (110): ACYP1, ADAMTS2, ADAP1, ADIPOR1, ALKBH1, APOA1, ARHGAP33, ATP9B, AUTS2, AZU1, BOLA3, C14orf39, C18orf54, C2CD4C, CALCR, CALR3, CCDC68, CEBPZ, CENPQ, CFAP300, CKAP5, CPEB3, CRTAC1, CYFIP1, CYP20A1, CYP2W1, DCC, DNTT, DTX2, DTX4, EIF2B2, ERCC2, FAM221A, FBXO39, FEZ1, FGD5, FGF18, FGF23, GHRHR, GLYATL3, GRM4, HSD17B4, KLC3, L3MBTL2, LRRC9, LSS, MADCAM1, MAGI2, ME1, MLH3, MMD2, MROH2B, MTG2, MX2, NALCN, NDUFA12, NEIL3, NEK9, NPAS1, NRP2, NSG1, NUCB1, OCEL1, OR10D3, OR52B4, ORC3, PCGF5, PCNT, PLD2, PLPPR3, PNMA8A, POLI, PON1, PROSER3, PRP4K, PTBP1, PTPRG, PTPRR, RADIL, RARS2, RBAK, RUVBL2, RXFP2, SEMA4B, SEMA5A, SEPTIN10, SGSM2, SIX4, SLC16A8, SNX19, SPATS1, ST3GAL4, STARD6, STIM2, SYNJ1, TFF1, TLL2, TMED10, TMPRSS3, TMTC4, TULP4, UBE3A, UBE3C, USP36, USP43, XAF1, YLPM1, ZC2HC1C, ZCCHC2, ZRANB1

Column: Supplementary_Data2.xlsx-original-Gene_ensGene
Caption: Supporting Data
Genes (102): ACYP1, ADAMTS2, ADIPOR1, ALKBH1, ARHGAP33, ATP9B, AUTS2, AZU1, BOLA3, C14orf39, C18orf54, C2CD4C, CALCR, CCDC68, CEBPZ, CENPQ, CFAP300, CKAP5, CPEB3, CRTAC1, CYP20A1, CYP2W1, DCC, DCDC2C, DNTT, DTX2, DTX4, EIF2B2, ERCC2, FAM221A, FBXO39, FEZ1, FGD5, FGF18, FGF23, GHRHR, GLYATL3, GRM4, HSD17B4, KLC3, L3MBTL2, LRRC9, LSS, MAGI2, ME1, MLH3, MMD2, MROH2B, MTG2, MX2, NALCN, NDUFA12, NEIL3, NEK9, NPAS1, NRP2, NSG1, OCEL1, OR10D3, OR52B4, ORC3, PCGF5, PCNT, PLD2, PLPPR3, PNMA8A, POLI, PON1, PROSER3, PTBP1, PTPRR, RADIL, RARS2, RBAK, RUVBL2, RXFP2, SEMA4B, SEMA5A, SEPTIN10, SGSM2, SIX4, SLC16A8, SNX19, SPATS1, ST3GAL4, STARD6, STIM2, SYNJ1, TFF1, TLL2, TMED10, TMPRSS3, TMTC4, TULP4, UBE3C, USP36, USP43, XAF1, YLPM1, ZC2HC1C, ZCCHC2, ZRANB1

Column: Supplementary_Data2.xlsx-filter_by_function-Gene_refGene; Supplementary_Data2.xlsx-filter_by_duplicate-Gene_refGene
Caption: Supporting Data
Genes (14): C14orf39, CENPQ, FBXO39, GLYATL3, LSS, MROH2B, NALCN, NEK9, OR52B4, POLI, PON1, SIX4, ST3GAL4, ZC2HC1C

Column: Supplementary_Data2.xlsx-filter_by_function-Gene_knownGene; Supplementary_Data2.xlsx-filter_by_function-Gene_ensGene; Supplementary_Data2.xlsx-filter_by_duplicate-Gene_knownGene; Supplementary_Data2.xlsx-filter_by_duplicate-Gene_ensGene
Caption: Supporting Data
Genes (15): C14orf39, CENPQ, FBXO39, GLYATL3, LSS, MROH2B, NALCN, NEK9, OR10D3, OR52B4, POLI, PON1, SIX4, ST3GAL4, ZC2HC1C

Column: mmr-22-03-2469.nxml--Unnamed_1
Caption: for these 26 mutations using common prediction tools (SIFT, Polyphen2, GERP++, LRT and MutationTaster; **Table I**)  Harmful prediction of the 26 gene variationsGeneOBSCNCFAP65LETM1TBC1D14TAF9SLIT3EPHA1SLC20A2C8orf46DENND4CHEMGNC9orf43C12orf50CEP290USP44TMEM132BNUBPLTRIM9CASC4PER1MYH3LAMA3ZNF521PGPEP1ZNF254SAMSN1
Genes (26): C9orf43, CEP290, CFAP65, DENND4C, EPHA1, GOLM2, HEMGN, LAMA3, LETM1, MYH3, NUBPL, OBSCN, PER1, PGPEP1, SAMSN1, SLC20A2, SLIT3, TAF9, TBC1D14, TMEM132B, TRIM9, USP44, VXN, ZC3H11D, ZNF254, ZNF521

Column: Supplementary_Data1.xlsx-original-Gene_refGene
Caption: Supporting Data
Genes (754): AACS, ABCA1, ABCA2, ABCB10, ABHD12B, ABI2, ABLIM2, ACAP1, ACOX3, ACR, ACSS3, ACTL7B, ACTN2, ADAM2, ADAM23, ADAM33, ADAM9, ADAMTS6, ADAMTSL1, ADCY8, ADPRM, ADRA1A, AEBP2, AGK, AGT, AJUBA, AKAP10, AKNA, AKR1B10, ALDOB, ALKBH8, ALOX15, ALOX15B, ALOXE3, ALPG, ALPP, ANAPC5, ANKAR, ANKRD27, ANKRD29, ANKRD62, AOX1, APCDD1, ARFGEF1, ARHGAP33, ARHGAP44, ARHGEF28, ARHGEF5, ASAP1, ASB5, ASIC3, ASIC4, ASTN2, ATG10, ATG14, ATG9A, ATG9B, ATP10A, ATP13A3, ATP4A, ATP5MC3, ATP6V0A2, ATP6V0A4, ATP6V1H, ATRNL1, AXIN1, BCAM, BCL3, BDP1, BHMT2, BICD1, BLVRB, BMAL2, BNC2, BRME1, BRWD1, BSPRY, C12orf43, C1orf116, C2orf66, C2orf80, C4BPB, C8orf34, C9orf43, CA2, CA8, CACUL1, CALM3, CAMK1G, CAMKK2, CAPS2, CARS2, CASP7, CATSPERT, CBLC, CCDC141, CCNDBP1, CD34, CDC16, CDC42BPA, CDC50B, CDH2, CDK17, CDK5, CEACAM20, CEACAM3, CEBPG, CELA2B, CENPF, CENPK, CEP290, CERK, CFAP54, CFAP65, CFLAR, CHAC1, CHCHD3, CHMP7, CHN1, CHRNA6, CHST14, CIDEA, CIT, CLASP1, CLCN1, CLDN17, CLEC10A, CLEC18B, CLEC2L, CLIC6, CLNK, CMIP, CNIH3, CNOT9, CNTLN, COL1A2, COL27A1, COL4A1, COL4A2, COL5A2, COLEC11, COMP, COQ8A, CPAMD8, CPLX1, CPO, CPXM1, CPZ, CR1, CREB3L2, CRELD2, CRMP1, CRY1, CSMD3, CTNNAL1, CTNS, CTSB, CXADR, CXCL16, CYBRD1, CYFIP1, CYP27A1, CYP2A6, CYP2B6, CYP2S1, DDA1, DDHD1, DDX11, DENND11, DENND4C, DENND5B, DGKI, DGKQ, DHRS7C, DHX33, DHX37, DISP2, DLG5, DLGAP1, DLGAP5, DLL3, DMGDH, DNAAF9, DNAH10, DNAH14, DNAH2, DNAH7, DNAH9, DNAI7, DNAJC10, DOCK10, DOCK2, DOCK5, DOK7, DPF2, DPY19L4, DPYSL2, DRC11L, DRD5, DSCAM, DTL, DUOX1, DUSP26, DYNC1I2, DYRK1A, DYRK1B, DYTN, EAPP, ECEL1, ECPAS, EID2, EIF2AK4, EIPR1, ELK3, ELP1, EML2, EMX2, ENPP2, EPHA1, EPHX1, EPS15L1, ERBB4, ERCC1, ERGIC1, ERO1B, ETFBKMT, ETV2, EXO1, EXT1, EYS, EZH1, F11, FAM193A, FAM89A, FANCC, FANK1, FASTK, FASTKD2, FBXO17, FBXW11, FCGBP, FCHO2, FCMR, FER1L6, FGD3, FGD4, FGD6, FKBP8, FMN1, FN1, FOCAD, FOXA3, FOXI1, FREM1, FRMD5, FRMPD2, FSD1L, GABRG3, GABRP, GAK, GALNT12, GALNT7, GARRE1, GATA6, GATC, GCN1, GDF15, GEMIN4, GFRA4, GIMAP4, GIMAP6, GIPR, GLOD4, GLP2R, GLT1D1, GMIP, GNA12, GNB5, GNG2, GNPNAT1, GOLGA6B, GOLGA8A, GOLGA8K, GOLM2, GPAT4, GPATCH1, GPATCH2, GPCPD1, GPI, GPR155, GRHL2, GRIK3, GTF3C3, GTSE1, GYS1, HABP2, HAUS5, HEMGN, HERC2, HGFAC, HHAT, HIP1R, HMGB2, HMGCR, HNF1A, HOXD10, HSPA13, HTRA4, IARS1, IDO2, IFNA10, IFNA16, IFNA17, IFNGR2, IKBKB, IL10RB, IMPACT, INO80, INPP5K, INTS8, INTS9, IQGAP2, IRAG2, IRF2BP2, IRF6, IRS1, ITGA4, ITGAM, ITPKB, ITPR2, ITSN1, IVD, JAKMIP1, JHY, JMJD7, KALRN, KCNH2, KCNK1, KCNN1, KCNV1, KCTD15, KIAA0586, KIAA1549, KIAA2012, KIF13B, KLF4, KLHL42, KLK13, KLKB1, KMT2C, KNL1, KRTAP15-1, KRTAP6-1, KTN1, LAMA1, LAMA3, LCP2, LDLRAD4, LEFTY1, LEFTY2, LETM1, LETM2, LGALS14, LGI4, LILRB3, LIPI, LMF2, LOXHD1, LOXL2, LPAR1, LRFN5, LRGUK, LRPAP1, LRRC25, LRRC43, LRRCC1, LRRIQ1, LUZP2, MAEA, MAK16, MAN2B2, MAP1S, MAP4K5, MAPK12, MAST4, MAU2, MBL2, MCF2L, MDM4, MED11, MED30, METAP1D, MFF, MFSD6, MGAM, MGAM2, MIA3, MPHOSPH6, MPPE1, MRM3, MRPL42, MTARC1, MTBP, MTR, MTX2, MUC12, MUSK, MYBBP1A, MYC, MYH3, MYH6, MYO16, MYO9B, MYOCD, MYOM1, NAV3, NAXD, NCAPH2, NCBP1, NCOR2, NDC80, NDUFAF6, NFKBID, NIBAN3, NID2, NIPA2, NIPAL2, NIPSNAP3A, NIPSNAP3B, NMUR2, NOP58, NOS1, NTN4, NUBPL, NUCLEOLIN, NUP205, NUP210L, NUTM2G, OASL, OBSCN, OBSL1, OCA2, OR13D1, ORM1, ORM2, OSBPL6, OTOGL, OTOP1, P2RX4, P2RX7, PABPC1, PANK2, PARP1, PAXBP1, PCED1A, PCGF3, PCNX2, PCNX4, PDE1A, PDLIM2, PEPD, PER1, PEX11G, PFKFB2, PGAM5, PGAP1, PGPEP1, PIAS2, PIEZO2, PIGH, PIK3R5, PIK3R6, PIKFYVE, PITPNM2, PIWIL1, PJVK, PKHD1L1, PLA2G4A, PLEKHA2, PLEKHH1, PLK5, PLXNA2, PLXNB2, PLXNC1, PNLIPRP1, PNLIPRP2, PNMA8B, PNOC, POC1B, POC5, POLE2, POLN, POLR2A, PON1, POP1, POP4, PPCDC, PPM1N, PPP1R37, PPP2R2C, PPP5C, PPWD1, PRAMEF2, PRB1, PRIMPOL, PRKAG2, PRKCH, PRKDC, PROSER3, PRPF4, PRPF8, PSG9, PSMB5, PSMD1, PTCH1, PTDSS1, PTGER2, PTK2B, PTPRM, PYCR2, QPCTL, R3HCC1, RAB11FIP1, RAB31, RAD21L1, RAD51, RALYL, RAPGEF4, RASGRF2, RASSF2, RBPMS, REC8, REP15, REPIN1, RGS3, RIMS2, RNF10, RNF122, RNF139, RNF212, RNF24, RNF4, ROR2, RPH3AL, RPL37A, RPS6KC1, RSPH6A, RTN2, RUNX1, RYR3, SAMD4A, SAMSN1, SBSPON, SCG2, SCO1, SCRN3, SDE2, SEC23A, SERTAD3, SFTPC, SGTB, SH3GL2, SHANK3, SHF, SHISA6, SHPK, SHTN1, SIRPG, SIRT4, SLAMF7, SLC14A2, SLC15A4, SLC18A2, SLC20A2, SLC24A2, SLC25A12, SLC25A42, SLC26A7, SLC2A9, SLC35F4, SLC43A2, SLC46A2, SLC4A2, SLC5A3, SLC5A5, SLC6A15, SLCO5A1, SLIT3, SLX9, SMARCD3, SMCHD1, SMYD3, SNAP47, SNAPC3, SNTG1, SNX30, SORBS3, SORCS2, SORD, SP110, SP140, SPACA7, SPAG16, SPATA17, SPIDR, SPINT1, SPNS3, SPTB, SPTBN5, SPTSSA, SRSF9, SSBP2, ST18, ST8SIA5, STK10, STK3, STK32B, STMN4, STRC, STX2, STYX, SUPT5H, SUSD4, SVOPL, SYK, SYMPK, SYNE2, SYT14, TAF1C, TAF2, TAF9, TATDN3, TBC1D14, TBC1D2, TBC1D31, TCF7L2, TENM3, TG, TGFBR1, TIMM50, TLCD3A, TLL1, TLR5, TM2D2, TM4SF20, TM7SF3, TMA16, TMCO5A, TMEFF2, TMEM120B, TMEM126B, TMEM132B, TMEM132C, TMEM175, TMEM213, TMEM220, TMEM225, TMEM245, TMEM260, TMEM268, TMEM63A, TMEM67, TMEM71, TMEM87A, TMPRSS15, TMTC1, TNFRSF10B, TNFRSF10C, TNFRSF11B, TNFSF11, TNIP2, TNS1, TPD52, TPTE, TRAPPC13, TRIM24, TRIM35, TRIM9, TRIML2, TRPV1, TSPAN11, TSPAN19, TSSK1B, TTC39C, TTLL4, TTN, TUBGCP5, UBN2, UBR1, UGT1A8, UNC13A, UNC80, UPF3A, USH2A, USP43, USP44, UVSSA, VEZT, VPS18, VPS26C, VPS33A, VPS39, VPS50, VPS53, VTI1A, VXN, WASHC5, WDR1, WDR12, WDR26, WDR31, WDR81, WFS1, WHRN, WNK2, WNT10A, WSCD1, XDH, YTHDC2, YWHAE, ZBTB10, ZC3H11D, ZFHX3, ZFHX4, ZFYVE26, ZFYVE28, ZNF101, ZNF14, ZNF142, ZNF18, ZNF222, ZNF254, ZNF343, ZNF383, ZNF395, ZNF492, ZNF521, ZNF527, ZNF568, ZNF569, ZNF570, ZNF675, ZNF681, ZNF708, ZNF717, ZNF726, ZNF792, ZNF829, ZNF875, ZNF91, ZNF98, ZNF99, ZSWIM2, ZZEF1

Column: Supplementary_Data1.xlsx-original-Gene_knownGene
Caption: Supporting Data
Genes (750): AACS, ABCA1, ABCA2, ABCB10, ABHD12B, ABI2, ABLIM2, ACAP1, ACOX3, ACR, ACSS3, ACTL7B, ACTN2, ADAM2, ADAM23, ADAM33, ADAM9, ADAMTS6, ADAMTSL1, ADCY8, ADPRM, ADRA1A, AEBP2, AGK, AGT, AJUBA, AKAP10, AKNA, AKR1B10, ALDOB, ALKBH8, ALOX15, ALOX15B, ALOXE3, ALPG, ALPP, ANAPC5, ANKAR, ANKRD27, ANKRD29, ANKRD62, AOX1, APCDD1, ARFGEF1, ARHGAP33, ARHGAP44, ARHGEF28, ARHGEF5, ASAP1, ASB5, ASIC3, ASIC4, ASTN2, ATG10, ATG14, ATG9A, ATG9B, ATP10A, ATP13A3, ATP4A, ATP5MC3, ATP6V0A2, ATP6V0A4, ATP6V1H, ATRNL1, BAGE3, BCAM, BCL3, BDP1, BHMT2, BICD1, BLVRB, BMAL2, BNC2, BRME1, BRWD1, BSPRY, C12orf43, C1orf116, C2orf66, C2orf80, C4BPB, C8orf34, C9orf43, CA2, CA8, CACUL1, CALM3, CAMK1G, CAMKK2, CAPS2, CARS2, CASP7, CATSPERT, CBLC, CCDC141, CCNDBP1, CD34, CDC16, CDC42BPA, CDC50B, CDH2, CDK17, CDK5, CEACAM20, CEACAM3, CEBPG, CELA2B, CENPF, CENPK, CEP290, CERK, CFAP54, CFAP65, CFLAR, CHAC1, CHCHD3, CHMP7, CHN1, CHRNA6, CHST14, CIDEA, CIT, CLASP1, CLCN1, CLCNKB, CLDN17, CLEC10A, CLEC18B, CLEC2L, CLIC6, CLNK, CMIP, CNIH3, CNOT9, CNTLN, COL1A2, COL27A1, COL4A1, COL4A2, COL5A2, COLEC11, COMP, COQ8A, CPAMD8, CPLX1, CPO, CPXM1, CPZ, CR1, CREB3L2, CRELD2, CRMP1, CRY1, CSMD3, CTNNAL1, CTNS, CTSB, CXADR, CXCL16, CYBRD1, CYFIP1, CYP27A1, CYP2A6, CYP2A7, CYP2S1, DDA1, DDHD1, DDX11, DENND11, DENND4C, DENND5B, DGKI, DGKQ, DHRS7C, DHX33, DHX37, DISP2, DLG5, DLGAP1, DLGAP5, DLL3, DMGDH, DNAAF9, DNAH10, DNAH14, DNAH2, DNAH7, DNAH9, DNAI7, DNAJC10, DOCK10, DOCK2, DOCK5, DOK7, DPF2, DPY19L4, DPYSL2, DRC11L, DRD5, DSCAM, DTL, DUOX1, DUSP26, DYNC1I2, DYRK1A, DYRK1B, DYTN, EAPP, ECEL1, ECPAS, EID2, EIF2AK4, EIPR1, ELK3, ELP1, EML2, EMX2, ENPP2, EPHA1, EPHX1, EPS15L1, ERBB4, ERCC1, ERGIC1, ERO1B, ETFBKMT, ETV2, EXO1, EXT1, EYS, EZH1, F11, FAM193A, FAM89A, FANCC, FANK1, FASTK, FASTKD2, FBXW11, FCGBP, FCHO2, FCMR, FER1L6, FGD3, FGD4, FGD6, FKBP8, FMN1, FN1, FOCAD, FOXA3, FOXI1, FREM1, FRMD5, FRMPD2, FSD1L, GABRG3, GABRP, GAK, GALNT12, GALNT7, GARRE1, GATA6, GATC, GCN1, GDF15, GEMIN4, GFRA4, GIMAP4, GIMAP6, GINS4, GIPR, GLOD4, GLP2R, GLT1D1, GMIP, GNA12, GNB5, GNG2, GNPNAT1, GOLGA6B, GOLGA8A, GOLM2, GPAT4, GPATCH1, GPATCH2, GPCPD1, GPI, GPR155, GRHL2, GRIK3, GTF3C3, GTSE1, GYS1, HABP2, HAUS5, HEMGN, HERC2, HGFAC, HHAT, HIP1R, HMGB2, HMGCR, HNF1A, HOXD10, HSPA13, HTRA4, IARS1, IDO2, IFNA10, IFNA16, IFNA17, IFNGR2, IL10RB, IMPACT, INO80, INPP5K, INTS8, INTS9, IQGAP2, IRAG2, IRF2BP2, IRF6, IRS1, ITGA4, ITGAM, ITPKB, ITPR2, ITSN1, IVD, JAKMIP1, JHY, JMJD7, KALRN, KCNH2, KCNK1, KCNN1, KCNV1, KCTD15, KIAA0586, KIAA1549, KIF13B, KLF4, KLHL42, KLK13, KLKB1, KMT2C, KNL1, KRTAP15-1, KRTAP6-1, KTN1, LAMA1, LAMA3, LCP2, LDLRAD4, LEFTY1, LEFTY2, LETM1, LETM2, LGALS14, LGI4, LIPI, LMF2, LOXHD1, LOXL2, LPAR1, LRFN5, LRGUK, LRPAP1, LRRC25, LRRC43, LRRCC1, LRRIQ1, LUZP2, LYST, MAEA, MAK16, MAN2B2, MAP1S, MAP4K5, MAPK12, MAST4, MAU2, MBL2, MCF2L, MDM4, MED11, MED30, METAP1D, MFF, MFSD6, MGAM, MIA3, MPHOSPH6, MPPE1, MRM3, MRPL42, MTARC1, MTBP, MTR, MTX2, MUC12, MUSK, MYBBP1A, MYC, MYH3, MYH6, MYO16, MYO9B, MYOCD, MYOM1, NAV3, NAXD, NCAPH2, NCBP1, NCOR2, NDC80, NDUFAF6, NFKBID, NIBAN3, NID2, NIPA2, NIPAL2, NIPSNAP3A, NIPSNAP3B, NMUR2, NOP58, NOS1, NTN4, NUBPL, NUCLEOLIN, NUDT4, NUP205, NUP210L, NUTM2G, OASL, OBSCN, OBSL1, OCA2, OR13D1, ORM1, OSBPL6, OTOGL, OTOP1, P2RX4, P2RX7, PABPC1, PAK6, PANK2, PARP1, PAXBP1, PCED1A, PCGF3, PCNX2, PCNX4, PDE1A, PDLIM2, PEPD, PER1, PEX11G, PFKFB2, PGAM5, PGAP1, PGPEP1, PIAS2, PIEZO2, PIGH, PIK3R5, PIK3R6, PIKFYVE, PITPNM2, PIWIL1, PJVK, PKHD1L1, PLA2G4A, PLA2G4E, PLEKHA2, PLEKHH1, PLK5, PLXNA2, PLXNB2, PLXNC1, PNLIPRP1, PNLIPRP2, PNMA8B, PNOC, POC1B, POC5, POLN, POLR2A, PON1, POP1, POP4, PPCDC, PPM1N, PPP1R37, PPP2R2C, PPP5C, PPWD1, PRAMEF2, PRB1, PRIMPOL, PRKAG2, PRKCH, PRKDC, PROSER3, PRPF4, PRPF8, PSG9, PSMB5, PSMD1, PTCH1, PTDSS1, PTGER2, PTK2B, PTPRM, QPCTL, R3HCC1, RAB11FIP1, RAB31, RAD21L1, RAD51, RALYL, RAPGEF4, RASGRF2, RASSF2, RBPMS, REC8, REP15, REPIN1, RGS3, RIMS2, RMND5A, RNF10, RNF122, RNF139, RNF212, RNF24, RNF4, ROR2, RPH3AL, RPL37A, RPS6KC1, RSPH6A, RTN2, RUNX1, RYR3, SAMD4A, SAMSN1, SBSPON, SCG2, SCO1, SCRN3, SDE2, SEC23A, SERTAD3, SFTPC, SGTB, SH3GL2, SHANK3, SHF, SHISA6, SHPK, SHTN1, SIRPG, SIRT4, SLAMF7, SLC14A2, SLC15A4, SLC18A2, SLC20A2, SLC24A2, SLC25A12, SLC25A42, SLC26A7, SLC28A2, SLC2A9, SLC35F4, SLC43A2, SLC46A2, SLC4A2, SLC5A3, SLC5A5, SLC6A15, SLCO5A1, SLIT3, SLX9, SMARCD3, SMCHD1, SMYD3, SNAP47, SNAPC3, SNTG1, SNX30, SORBS3, SORCS2, SORD, SP110, SP140, SPACA7, SPAG16, SPATA17, SPIDR, SPINT1, SPNS3, SPTB, SPTBN5, SPTSSA, SRSF9, SSBP2, ST18, ST8SIA5, STK10, STK3, STK32B, STMN4, STRC, STX2, STYX, SUPT5H, SUSD4, SVOPL, SYK, SYMPK, SYNE2, SYT14, TAF1C, TAF2, TAF9, TATDN3, TBC1D14, TBC1D2, TBC1D31, TCF7L2, TENM3, TG, TGFBR1, TIMM50, TLCD3A, TLL1, TLR5, TM2D2, TM4SF20, TM7SF3, TMA16, TMCO5A, TMEFF2, TMEM120B, TMEM126B, TMEM132B, TMEM132C, TMEM175, TMEM213, TMEM220, TMEM225, TMEM245, TMEM260, TMEM268, TMEM50B, TMEM63A, TMEM67, TMEM71, TMEM87A, TMPRSS15, TMTC1, TNFRSF10B, TNFRSF10C, TNFRSF11B, TNFSF11, TNIP2, TNS1, TPD52, TPTE, TRAPPC13, TRIM24, TRIM35, TRIM9, TRIML2, TRPV1, TSPAN11, TSPAN19, TTC39C, TTLL4, TTN, TUBGCP5, UBN2, UBR1, UGT1A8, UNC13A, UNC80, UPF3A, USH2A, USP43, USP44, UVSSA, VEZT, VPS18, VPS26C, VPS33A, VPS39, VPS50, VPS53, VTI1A, VXN, WASHC5, WDR1, WDR12, WDR26, WDR31, WDR81, WFS1, WHRN, WNK2, WNT10A, WSCD1, XDH, YTHDC2, YWHAE, ZBTB10, ZC3H11D, ZFHX4, ZFYVE26, ZFYVE28, ZNF101, ZNF14, ZNF142, ZNF18, ZNF222, ZNF254, ZNF343, ZNF383, ZNF395, ZNF492, ZNF521, ZNF527, ZNF568, ZNF569, ZNF570, ZNF675, ZNF681, ZNF708, ZNF792, ZNF829, ZNF875, ZNF91, ZNF98, ZNF99, ZSWIM2, ZZEF1

Column: Supplementary_Data1.xlsx-original-Gene_ensGene
Caption: Supporting Data
Genes (716): AACS, ABCA1, ABCA2, ABCB10, ABLIM2, ACAP1, ACOT12, ACOX3, ACR, ACSS3, ACTL7B, ACTN2, ADAM2, ADAM23, ADAM33, ADAM9, ADAMTS6, ADAMTSL1, ADCY8, ADPRM, ADRA1A, AEBP2, AGK, AGT, AJUBA, AK6, AKAP10, AKNA, AKR1B10, ALDOB, ALKBH8, ALOX15, ALOX15B, ALOXE3, ALPG, ALPP, ANAPC5, ANKAR, ANKRD27, ANKRD29, ANKRD62, AOX1, APCDD1, ARFGEF1, ARHGAP33, ARHGAP44, ARHGEF28, ARHGEF5, ASAP1, ASB5, ASIC3, ASIC4, ASTN2, ATG10, ATG14, ATG9A, ATG9B, ATP10A, ATP13A3, ATP4A, ATP5MC3, ATP6V0A2, ATP6V0A4, ATP6V1H, ATRNL1, AXIN1, BCAM, BCL3, BDP1, BHMT2, BICD1, BLVRB, BMAL2, BNC2, BRME1, BRWD1, BSPRY, C12orf43, C1orf116, C2orf66, C2orf80, C4BPB, C8orf34, C9orf43, CA2, CA8, CACUL1, CAMK1G, CAMKK2, CARS2, CASP7, CATSPERT, CBLC, CCDC141, CD34, CDC16, CDC42BPA, CDC50B, CDH2, CDK17, CEACAM3, CEBPG, CELA2B, CENPF, CENPK, CEP290, CERK, CFAP54, CFAP65, CFLAR, CHAC1, CHMP7, CHN1, CHRNA6, CHST14, CIDEA, CIT, CLASP1, CLCN1, CLDN17, CLEC10A, CLEC18B, CLEC2L, CLIC6, CLNK, CMIP, CNIH3, CNOT9, CNTLN, COL1A2, COL27A1, COL4A1, COL4A2, COL5A2, COLEC11, COMP, COQ8A, CPAMD8, CPLX1, CPO, CPXM1, CREB3L2, CRELD2, CRMP1, CRY1, CSMD3, CTNNAL1, CTNS, CTSB, CXADR, CXCL16, CYBRD1, CYP27A1, CYP2S1, DDA1, DDHD1, DDX11, DENND11, DENND4C, DENND5B, DGKI, DGKQ, DHRS7C, DHX33, DHX37, DISP2, DLG5, DLGAP1, DLGAP5, DLL3, DMGDH, DNAAF9, DNAH10, DNAH14, DNAH2, DNAH7, DNAH9, DNAI7, DNAJC10, DOCK10, DOCK2, DOCK5, DOK7, DPF2, DPY19L4, DPYSL2, DRD5, DSCAM, DTL, DUOX1, DUSP26, DYNC1I2, DYRK1A, DYRK1B, DYTN, EAPP, ECEL1, ECPAS, EID2, EIF2AK4, EIPR1, ELK3, ELP1, EML2, EMX2, ENPP2, EPB42, EPHA1, EPHX1, EPS15L1, ERBB4, ERCC1, ERGIC1, ERO1B, ETFBKMT, ETV2, EXO1, EXT1, EYS, EZH1, F11, FAM193A, FAM89A, FANK1, FASTK, FASTKD2, FBXO17, FBXW11, FCHO2, FCMR, FER1L6, FGD3, FGD4, FGD6, FKBP8, FMN1, FN1, FOCAD, FOXA3, FOXI1, FREM1, FRMD5, FRMPD2, FSD1L, GABRG3, GABRP, GAK, GALNT12, GALNT7, GARRE1, GATA6, GCN1, GDF15, GEMIN4, GFRA4, GIMAP1, GIMAP4, GIMAP6, GIPR, GLOD4, GLP2R, GLT1D1, GMIP, GNA12, GNB5, GNG2, GNPNAT1, GOLGA6B, GOLGA8A, GOLGA8K, GOLM2, GPATCH1, GPATCH2, GPCPD1, GPI, GPR155, GRHL2, GRIK3, GTF3C3, GTSE1, GYS1, HABP2, HAUS5, HEMGN, HERC2, HGFAC, HHAT, HIP1R, HMGB2, HMGCR, HNF1A, HOXD10, HSPA13, HTRA4, IARS1, IFNA10, IFNA16, IFNA17, IFNGR2, IKBKB, IMPACT, INO80, INPP5K, INTS8, INTS9, IRAG2, IRF6, IRS1, ITGA4, ITGAM, ITPKB, ITPR2, ITSN1, IVD, JAKMIP1, JHY, KALRN, KCNH2, KCNK1, KCNN1, KCNV1, KCTD15, KIAA0586, KIAA1549, KIAA2012, KIF13B, KLF4, KLHL42, KLK13, KLKB1, KMT2C, KNL1, KRTAP15-1, KRTAP6-1, KTN1, LAMA1, LAMA3, LCP2, LDLRAD4, LEFTY1, LEFTY2, LETM1, LETM2, LGALS14, LGI4, LIPI, LMF2, LOXHD1, LOXL2, LPAR1, LRFN5, LRGUK, LRPAP1, LRRC25, LRRC43, LRRCC1, LRRIQ1, LUZP2, LYST, MAEA, MAK16, MAN2B2, MAP1S, MAP3K21, MAP4K5, MAPK12, MARCHF1, MAST4, MAU2, MBL2, MCF2L, MDM4, MED11, MED30, METAP1D, MFF, MFSD6, MGAM, MGAM2, MIA3, MPHOSPH6, MPPE1, MRM3, MRPL42, MTARC1, MTBP, MTR, MTX2, MUC12, MUSK, MYBBP1A, MYC, MYH3, MYH6, MYO16, MYO9B, MYOCD, NAV3, NAXD, NCAPH2, NCBP1, NCOR2, NDC80, NDUFAF6, NFKBID, NIBAN3, NID2, NIPA2, NIPAL2, NIPSNAP3A, NIPSNAP3B, NMUR2, NOP58, NOS1, NTN4, NUBPL, NUCLEOLIN, NUDT4, NUP205, NUP210L, NUTM2G, OASL, OBSCN, OBSL1, OCA2, OR13D1, ORM1, ORM2, OSBPL6, OTOGL, OTOP1, P2RX4, P2RX7, PABPC1, PANK2, PARP1, PAXBP1, PCED1A, PCNX2, PCNX4, PDE1A, PDLIM2, PEPD, PER1, PEX11G, PFKFB2, PGAP1, PGPEP1, PIAS2, PIEZO2, PIGH, PIK3R5, PIKFYVE, PITPNM2, PIWIL1, PJVK, PKHD1L1, PLA2G4A, PLEKHA2, PLEKHH1, PLK5, PLXNA2, PLXNB2, PLXNC1, PNLIPRP1, PNMA8B, POC1B, POC5, POLE2, POLN, POLR2A, PON1, POP1, POP4, PPCDC, PPM1N, PPP1R37, PPP2R2C, PPP5C, PPWD1, PRAMEF2, PRB1, PRIMPOL, PRKAG2, PRKDC, PROSER3, PRPF4, PRPF8, PSG9, PSMB5, PSMD1, PTCH1, PTDSS1, PTGER2, PTK2B, PTPRM, QPCTL, R3HCC1, RAB11FIP1, RAB31, RAD21L1, RAD51, RALYL, RAPGEF4, RASGRF2, RASSF2, RBPMS, REC8, REPIN1, RGS3, RIMS2, RNF10, RNF122, RNF139, RNF212, RNF24, RNF4, ROR2, RPH3AL, RPL37A, RPS6KC1, RSPH6A, RUNX1, RYR3, SAMD4A, SAMSN1, SBSPON, SCG2, SCO1, SCRN3, SDE2, SEC23A, SERTAD3, SFTPC, SGTB, SH3GL2, SHANK3, SHISA6, SHTN1, SIRPG, SIRT4, SLAMF7, SLC14A2, SLC15A4, SLC18A2, SLC20A2, SLC24A2, SLC25A12, SLC25A42, SLC26A7, SLC2A9, SLC35F4, SLC43A2, SLC46A2, SLC4A2, SLC5A5, SLC6A15, SLCO5A1, SLIT3, SLX9, SMARCD3, SMCHD1, SMYD3, SNAP47, SNAPC3, SNTG1, SNX30, SORBS3, SORCS2, SORD, SP110, SP140, SPACA7, SPAG16, SPATA17, SPIDR, SPINT1, SPNS3, SPTB, SPTBN5, SPTSSA, SRSF9, SSBP2, ST18, ST8SIA5, STK10, STK3, STK32B, STMN4, STRC, STX2, STYX, SUPT5H, SUSD4, SVOPL, SYK, SYMPK, SYNE2, SYT14, TAF1C, TAF2, TAFA5, TATDN3, TBC1D14, TBC1D2, TBC1D31, TCF7L2, TENM3, TG, TGFBR1, TIMM50, TLCD3A, TLL1, TLR5, TM2D2, TM4SF20, TM7SF3, TMA16, TMCO5A, TMEFF2, TMEM120B, TMEM126B, TMEM132B, TMEM132C, TMEM175, TMEM213, TMEM220, TMEM225, TMEM245, TMEM260, TMEM268, TMEM63A, TMEM67, TMEM71, TMEM87A, TMPRSS15, TMTC1, TNFRSF10B, TNFRSF10C, TNFRSF11B, TNFSF11, TNIP2, TNS1, TPD52, TRAPPC13, TRIM24, TRIM35, TRIM9, TRIML2, TSPAN11, TSPAN19, TTLL4, TTLL8, TTN, TUBB8B, UBN2, UBR1, UGT1A1, UNC13A, UNC80, UPF3A, USH2A, USP43, USP44, UVSSA, VEZT, VPS18, VPS39, VPS50, VPS53, VTI1A, VXN, WDR1, WDR12, WDR26, WDR31, WFS1, WHRN, WNK2, WNT10A, WSCD1, XDH, YTHDC2, YWHAE, ZBTB10, ZC3H11D, ZFHX4, ZFYVE26, ZFYVE28, ZNF101, ZNF14, ZNF142, ZNF18, ZNF222, ZNF254, ZNF343, ZNF383, ZNF492, ZNF521, ZNF527, ZNF568, ZNF569, ZNF570, ZNF675, ZNF681, ZNF708, ZNF717, ZNF723, ZNF792, ZNF829, ZNF875, ZNF91, ZNF98, ZNF99, ZSWIM2, ZZEF1

Column: Supplementary_Data1.xlsx-filter_by_function-Gene_refGene
Caption: Supporting Data
Genes (136): ADAM2, ADAM33, AGT, AKNA, ALPP, ANKRD62, ARHGEF28, BSPRY, C9orf43, CAMKK2, CARS2, CATSPERT, CEACAM20, CENPF, CEP290, CFAP65, CLDN17, CLIC6, COL27A1, CPAMD8, DDX11, DENND4C, DISP2, DMGDH, DNAH14, DNAH2, DNAH9, DNAJC10, DPYSL2, DRD5, ELK3, EPHA1, EPHX1, FANK1, FASTKD2, FN1, FSD1L, GABRP, GAK, GDF15, GEMIN4, GOLGA8A, GOLM2, GRHL2, HEMGN, HHAT, IFNA17, ITGA4, KIAA0586, KIAA2012, KLF4, KRTAP6-1, LAMA3, LETM1, LIPI, LOXL2, LRGUK, LRRIQ1, MAP4K5, MRM3, MTX2, MUSK, MYBBP1A, MYH3, NAXD, NIPSNAP3B, NUBPL, NUTM2G, OBSCN, OBSL1, ORM1, ORM2, OSBPL6, P2RX4, P2RX7, PAXBP1, PCNX2, PEPD, PER1, PGPEP1, PJVK, PLEKHH1, PLXNC1, PNLIPRP1, PPM1N, PPP1R37, PROSER3, PSG9, R3HCC1, REPIN1, RIMS2, SAMSN1, SHPK, SIRPG, SLC20A2, SLIT3, SNAP47, SORBS3, SPNS3, SPTBN5, SVOPL, SYNE2, TAF9, TATDN3, TBC1D14, TBC1D2, TG, TIMM50, TLR5, TM7SF3, TMA16, TMEM132B, TMEM175, TNIP2, TRIM9, TSPAN11, TTN, UPF3A, USP44, UVSSA, VEZT, VXN, WDR31, WFS1, WHRN, WNT10A, ZC3H11D, ZFYVE26, ZNF254, ZNF492, ZNF521, ZNF568, ZNF681, ZNF91, ZNF98, ZNF99

Column: Supplementary_Data1.xlsx-filter_by_function-Gene_knownGene
Caption: Supporting Data
Genes (134): ADAM2, ADAM33, AGT, AKNA, ALPP, ANKRD62, ARHGEF28, BSPRY, C9orf43, CAMKK2, CARS2, CATSPERT, CEACAM20, CENPF, CEP290, CFAP65, CLDN17, CLIC6, COL27A1, CPAMD8, DDX11, DENND4C, DISP2, DMGDH, DNAH14, DNAH2, DNAH9, DNAJC10, DPYSL2, DRD5, ELK3, EPHA1, EPHX1, FANK1, FASTKD2, FN1, FSD1L, GABRP, GAK, GDF15, GEMIN4, GOLGA8A, GOLM2, GRHL2, HEMGN, HHAT, IFNA17, ITGA4, KIAA0586, KLF4, KRTAP6-1, LAMA3, LETM1, LIPI, LOXL2, LRGUK, LRRIQ1, MAP4K5, MRM3, MTX2, MUSK, MYBBP1A, MYH3, NAXD, NIPSNAP3B, NUBPL, NUTM2G, OBSCN, OBSL1, ORM1, OSBPL6, P2RX4, P2RX7, PAXBP1, PCNX2, PEPD, PER1, PGPEP1, PJVK, PLEKHH1, PLXNC1, PNLIPRP1, PPM1N, PPP1R37, PROSER3, PSG9, R3HCC1, REPIN1, RIMS2, SAMSN1, SHPK, SIRPG, SLC20A2, SLIT3, SNAP47, SORBS3, SPNS3, SPTBN5, SVOPL, SYNE2, TAF9, TATDN3, TBC1D14, TBC1D2, TG, TIMM50, TLR5, TM7SF3, TMA16, TMEM132B, TMEM175, TNIP2, TRIM9, TSPAN11, TTN, UPF3A, USP44, UVSSA, VEZT, VXN, WDR31, WFS1, WHRN, WNT10A, ZC3H11D, ZFYVE26, ZNF254, ZNF492, ZNF521, ZNF568, ZNF681, ZNF91, ZNF98, ZNF99

Column: Supplementary_Data1.xlsx-filter_by_function-Gene_ensGene
Caption: Supporting Data
Genes (137): ADAM2, ADAM33, AGT, AK6, AKNA, ALPP, ANKRD62, ARHGEF28, BSPRY, C9orf43, CAMKK2, CARS2, CATSPERT, CENPF, CEP290, CFAP65, CLDN17, CLIC6, COL27A1, CPAMD8, DDX11, DENND4C, DISP2, DMGDH, DNAH14, DNAH2, DNAH9, DNAJC10, DPYSL2, DRD5, ELK3, EPHA1, EPHX1, FANK1, FASTKD2, FN1, FSD1L, GABRP, GAK, GDF15, GEMIN4, GOLGA8A, GOLM2, GRHL2, HEMGN, HHAT, IFNA17, ITGA4, KIAA0586, KIAA2012, KLF4, KRTAP6-1, LAMA3, LETM1, LIPI, LOXL2, LRGUK, LRRIQ1, MAP3K21, MAP4K5, MRM3, MTX2, MUSK, MYBBP1A, MYH3, NAXD, NIPSNAP3B, NUBPL, NUTM2G, OBSCN, OBSL1, ORM1, ORM2, OSBPL6, P2RX4, P2RX7, PAXBP1, PCNX2, PEPD, PER1, PGPEP1, PJVK, PLEKHH1, PLXNC1, PNLIPRP1, PPM1N, PPP1R37, PROSER3, PSG9, R3HCC1, REPIN1, RIMS2, SAMSN1, SIRPG, SLC20A2, SLIT3, SNAP47, SORBS3, SPNS3, SPTBN5, SVOPL, SYNE2, TATDN3, TBC1D14, TBC1D2, TG, TIMM50, TLR5, TM7SF3, TMA16, TMEM132B, TMEM175, TNIP2, TRIM9, TSPAN11, TTLL8, TTN, TUBB8B, UPF3A, USP44, UVSSA, VEZT, VXN, WDR31, WFS1, WHRN, WNT10A, ZC3H11D, ZFYVE26, ZNF254, ZNF492, ZNF521, ZNF568, ZNF681, ZNF91, ZNF98, ZNF99

Column: Supplementary_Data1.xlsx-filter_by_duplicate-Gene_refGene
Caption: Supporting Data
Genes (120): ADAM2, ADAM33, AGT, AKNA, ARHGEF28, BSPRY, C9orf43, CAMKK2, CARS2, CATSPERT, CEACAM20, CENPF, CEP290, CFAP65, CLDN17, CLIC6, COL27A1, CPAMD8, DENND4C, DISP2, DMGDH, DNAH14, DNAH2, DNAH9, DNAJC10, DPYSL2, ELK3, EPHA1, EPHX1, FASTKD2, FN1, FSD1L, GABRP, GAK, GDF15, GEMIN4, GOLM2, GRHL2, HEMGN, HHAT, ITGA4, KIAA0586, KIAA2012, KLF4, KRTAP6-1, LAMA3, LETM1, LIPI, LOXL2, LRGUK, LRRIQ1, MAP4K5, MTX2, MUSK, MYBBP1A, MYH3, NAXD, NIPSNAP3B, NUBPL, OBSCN, OBSL1, OSBPL6, P2RX4, P2RX7, PAXBP1, PCNX2, PEPD, PER1, PGPEP1, PJVK, PLEKHH1, PLXNC1, PNLIPRP1, PPM1N, PPP1R37, PROSER3, R3HCC1, REPIN1, RIMS2, SAMSN1, SHPK, SIRPG, SLC20A2, SLIT3, SNAP47, SORBS3, SPNS3, SPTBN5, SVOPL, SYNE2, TAF9, TATDN3, TBC1D14, TBC1D2, TG, TIMM50, TLR5, TM7SF3, TMA16, TMEM132B, TMEM175, TNIP2, TRIM9, TSPAN11, TTN, UPF3A, USP44, UVSSA, VXN, WDR31, WFS1, WHRN, WNT10A, ZC3H11D, ZFYVE26, ZNF254, ZNF521, ZNF568, ZNF681, ZNF91

Column: Supplementary_Data1.xlsx-filter_by_duplicate-Gene_knownGene
Caption: Supporting Data
Genes (119): ADAM2, ADAM33, AGT, AKNA, ARHGEF28, BSPRY, C9orf43, CAMKK2, CARS2, CATSPERT, CEACAM20, CENPF, CEP290, CFAP65, CLDN17, CLIC6, COL27A1, CPAMD8, DENND4C, DISP2, DMGDH, DNAH14, DNAH2, DNAH9, DNAJC10, DPYSL2, ELK3, EPHA1, EPHX1, FASTKD2, FN1, FSD1L, GABRP, GAK, GDF15, GEMIN4, GOLM2, GRHL2, HEMGN, HHAT, ITGA4, KIAA0586, KLF4, KRTAP6-1, LAMA3, LETM1, LIPI, LOXL2, LRGUK, LRRIQ1, MAP4K5, MTX2, MUSK, MYBBP1A, MYH3, NAXD, NIPSNAP3B, NUBPL, OBSCN, OBSL1, OSBPL6, P2RX4, P2RX7, PAXBP1, PCNX2, PEPD, PER1, PGPEP1, PJVK, PLEKHH1, PLXNC1, PNLIPRP1, PPM1N, PPP1R37, PROSER3, R3HCC1, REPIN1, RIMS2, SAMSN1, SHPK, SIRPG, SLC20A2, SLIT3, SNAP47, SORBS3, SPNS3, SPTBN5, SVOPL, SYNE2, TAF9, TATDN3, TBC1D14, TBC1D2, TG, TIMM50, TLR5, TM7SF3, TMA16, TMEM132B, TMEM175, TNIP2, TRIM9, TSPAN11, TTN, UPF3A, USP44, UVSSA, VXN, WDR31, WFS1, WHRN, WNT10A, ZC3H11D, ZFYVE26, ZNF254, ZNF521, ZNF568, ZNF681, ZNF91

Column: Supplementary_Data1.xlsx-filter_by_duplicate-Gene_ensGene
Caption: Supporting Data
Genes (120): ADAM2, ADAM33, AGT, AK6, AKNA, ARHGEF28, BSPRY, C9orf43, CAMKK2, CARS2, CATSPERT, CENPF, CEP290, CFAP65, CLDN17, CLIC6, COL27A1, CPAMD8, DENND4C, DISP2, DMGDH, DNAH14, DNAH2, DNAH9, DNAJC10, DPYSL2, ELK3, EPHA1, EPHX1, FASTKD2, FN1, FSD1L, GABRP, GAK, GDF15, GEMIN4, GOLM2, GRHL2, HEMGN, HHAT, ITGA4, KIAA0586, KIAA2012, KLF4, KRTAP6-1, LAMA3, LETM1, LIPI, LOXL2, LRGUK, LRRIQ1, MAP3K21, MAP4K5, MTX2, MUSK, MYBBP1A, MYH3, NAXD, NIPSNAP3B, NUBPL, OBSCN, OBSL1, OSBPL6, P2RX4, P2RX7, PAXBP1, PCNX2, PEPD, PER1, PGPEP1, PJVK, PLEKHH1, PLXNC1, PNLIPRP1, PPM1N, PPP1R37, PROSER3, R3HCC1, REPIN1, RIMS2, SAMSN1, SIRPG, SLC20A2, SLIT3, SNAP47, SORBS3, SPNS3, SPTBN5, SVOPL, SYNE2, TATDN3, TBC1D14, TBC1D2, TG, TIMM50, TLR5, TM7SF3, TMA16, TMEM132B, TMEM175, TNIP2, TRIM9, TSPAN11, TTLL8, TTN, UPF3A, USP44, UVSSA, VXN, WDR31, WFS1, WHRN, WNT10A, ZC3H11D, ZFYVE26, ZNF254, ZNF521, ZNF568, ZNF681, ZNF91

Column: Supplementary_Data1.xlsx-filter_by_frequency-Gene_refGene; Supplementary_Data1.xlsx-filter_by_frequency-Gene_knownGene
Caption: Supporting Data
Genes (28): C9orf43, CEP290, CFAP65, DENND4C, EPHA1, GOLM2, HEMGN, LAMA3, LETM1, LOXL2, MYH3, NUBPL, OBSCN, PER1, PGPEP1, SAMSN1, SLC20A2, SLIT3, TAF9, TATDN3, TBC1D14, TMEM132B, TRIM9, USP44, VXN, ZC3H11D, ZNF254, ZNF521

Column: Supplementary_Data1.xlsx-filter_by_frequency-Gene_ensGene
Caption: Supporting Data
Genes (28): AK6, C9orf43, CEP290, CFAP65, DENND4C, EPHA1, GOLM2, HEMGN, LAMA3, LETM1, LOXL2, MYH3, NUBPL, OBSCN, PER1, PGPEP1, SAMSN1, SLC20A2, SLIT3, TATDN3, TBC1D14, TMEM132B, TRIM9, USP44, VXN, ZC3H11D, ZNF254, ZNF521
